Paper: PMC10675145
Source: Rummagene, which extracts columns of genes from supplementary tables. Genes are given as human symbols even where the study used another organism, and not in the table's order.

Column: pharmaceutics-15-02521.nxml--Run
Caption: independent variables (low and high levels) and the required goals for the dependent variables. **Table 2**  Composition of different RS-loaded lipid-based nanovesicles with their responses using BBDF1F2F3F4F5F6F7F8F9F10F11F12F13F14F15F16F17
Genes (10): ATP5PF, F10, F11, F12, F2, F3, F5, F7, F8, F9
